Paper: PMC10198838
Gene lists read by software from the paper's tables and supplementary files (Rummagene). Names were converted to human gene symbols, whatever the organism studied; row order is not kept.

Column: 262_2022_3361_MOESM1_ESM.docx-0-Antibody
Caption: Supplementary file1 (DOCX 397 KB)
Genes (6): CD28 CD36 CD4 CD69 CD8A TNFRSF9
